Gene lists read by software from the paper's tables and supplementary files (Rummagene). Names were converted to human gene symbols, whatever the organism studied; row order is not kept.

Genes (626): LHX2, ALKAL1, MYLK, CA4, DCTN5, SALL1, AKAIN1, MAFA, SLC25A25, FAM162B, MTUS1, G2E3, RELN, DDTL, EBF2, SCARF2, ADCY5, PDE4B, TLX2, CHST13, GALR1, AHNAK2, DOCK1, KAT6B, AHR, NKX1-2, OR4S2, ZIC2, PC, LYPD1, DNAAF9, ABLIM2, CSNK1G1, DCLK1, FMN2, TLE2, NPHP4, ASCL2, TMEM178A, HOXD9, TRIL, NKX6-2, MAST2, CCDC125, WNT7B, EPHA6, CBLB, OSCAR, SLC22A17, GABRG3, PLOD2, CXCL14, PSME4, PTPRU, IRX4, BARHL1, GPR155, NRXN2, CAPZB, CMTM7, DZIP1, OPA3, SOWAHC, EPHA7, LRP12, ITGA9, GNMT, FZD6, ATG7, RBM20, ERRFI1, KIF22, MSX2, CXCL2, VPS53, CSGALNACT2, MFHAS1, IGFBP3, CHRNA3, GALNT17, PAPPA, PARD3, SNCA, SEMA5A, SRRM4, LRCH4, CLDN10, EIF4E3, PRR18, OVOL2, CNTN4, NKX3-2, PSTPIP2, HMGA2, LIMCH1, FGF4, ZNF285, NXPH1, ADGRA1, LSP1, OR8B8, SH2D4A, GSC2, SYT9, UNC5A, TTC34, FSTL1, UBE4B, SPOCK1, CNST, MEIS2, ADARB2, UBL3, FGFR3, SYT6, NINL, PRKAG2, SCGB3A1, PROK2, DLK1, SLC35D2, LNPEP, TENT4A, VAC14, WBP1L, DGKG, FADS2, GDF6, COBL, RASGEF1C, KCNK9, APP, PTPRT, CUL2, RBFOX1, KIF26A, LMX1B, LHPP, CELF4, PDLIM4, CDK14, SOX14, NSG1, AFAP1L1, ISL2, CDKN1C, OSBP2, ADHFE1, MEF2C, HES4, NSMCE2, FCHSD2, CHODL, CROCC, TPBGL, FAM20C, EVA1C, FAM184B, OBSL1, PRDM16, EN2, GCM2, ZNF677, BAHCC1, CTSF, NFIA, RAD21L1, SLAIN1, SYNDIG1L, AGAP1, ACVR1, FOXL2NB, NPFFR1, ZNF697, LMF1, KIRREL1, TMEM150B, USP2, LRRN2, ZC3H3, PPP1R14A, LARP6, COL18A1, CKLF-CMTM1, SLITRK5, CFDP1, ROBO2, GRIA4, USP16, FAM174B, ZFP28, LINGO1, PGBD5, ITPR1, HAND1, GSTT1, STK17B, SLC32A1, SEMA6D, PLD1, KCNC2, USH1C, ADARB1, TTC19, RASGRF1, GATA4, KLF4, RNF39, LRRC8E, USP44, CRY1, TRPS1, SLC40A1, FOXK2, OS9, FANCC, PTGER3, CABIN1, CXCL12, DIO3, KCNS2, PCSK9, CCZ1B, CCNJL, HOXC10, PTGFRN, PCM1, GSTT4, ARPC1B, PCLO, NUDT12, SPEG, SPRY2, DHH, RARRES1, GPRC5C, TAFA2, TMEM132E, DNAJA4, DEPDC7, COL12A1, ETV1, SLC1A6, EMX2, MAP3K7CL, SRP68, EBF3, ARSJ, IQGAP1, GPR68, ADAMTS14, IGFBP5, SULF2, CTIF, IL12RB2, DNAJC6, KLHL3, SSH1, HOXA7, SNX32, ELFN2, GARIN5B, EPB41L3, BTBD1, EML1, POLE, ADA2, PHF21B, POU4F1, SNTG2, CNKSR3, ZNF577, CALY, GRID2, FRMD3, CDK7, PRKAA2, SLC24A4, LOC391322, ADCY2, CACNA1I, PLCD1, ZFPM2, LRP2, MICU3, GFRA1, DEGS2, GLB1L2, SATB2, PCDH8, CNGA3, PPP2R2C, ZNF718, KAZN, ANKRD18B, PSMG3, FIBCD1, SYNM, MPV17L, IRX1, SLC38A3, NRXN3, VIPR2, ARL4A, TUB, PDLIM5, LAMB1, ADAMTS7, THADA, ZNF354C, CTNNA2, ME1, DNMT3A, MYO18A, FBLN1, FHAD1, PNMA2, SLC6A2, FOXE3, ISLR2, GPR27, NKD2, MEIOB, FAM47E-STBD1, ANKRD11, AMPH, IHH, PLEKHA1, MAFB, FAM20A, CCN2, IFI27, PLD6, NKX2-2, PCSK6, MATN3, PAK5, NRG1, RNF150, GSC, FOXQ1, MEX3D, RABGAP1L, FARS2, UCP1, CPLX2, ARHGAP39, RORA, CDH6, FAR2, BMP2, RHOU, JCAD, FBXL13, PLCB1, MT3, FGF3, RNF217, ASPSCR1, ATP4B, DOCK5, VENTX, ALDH1L1, NWD2, FBLL1, SYPL2, ANO1, ERICH1, TRIO, DNAH14, CBFA2T2, CXCL3, INSYN1, EIF4EBP3, LOXL2, TJP1, LMTK1, DGKQ, RHCG, ZIK1, MYSM1, ERFE, LOX, MFAP3L, RTL6, SLC15A2, CEP164, RET, PCGF2, PLK5, GEMIN4, LPAR1, ST6GAL2, CGNL1, SH3GL3, HECW2, GHR, PAQR5, C8orf88, GAD1, ASB18, SPTB, ONECUT2, PER3, ARHGAP10, CRMP1, DNASE1L2, AGBL4, FILIP1, FRMD4A, TRPC6, COL13A1, EYA4, SHC2, KCNJ5, IGFBP7, TAF3, WNT3A, SOX17, ASPG, CHD5, SLC9A2, MN1, GLRB, LRRC27, ARHGAP15, TNIP3, KNDC1, PLEKHG6, SLIT1, DDIT4L, CELSR1, SDK2, TBCD, CDK20, FN3K, ZBTB8B, NXT1, ARHGEF4, FAM110C, THBS4, TACR1, USP6NL, CLDN23, HOOK1, TFAP2C, LPAR6, NEXN, HECW1, CIMIP2C, OPRD1, SIM2, CDIP1, NPAS2, RALYL, PLXNA4, SEC23IP, NEFM, EPS8L1, DAPK1, RIMS4, SMTNL2, ZNF655, PHLDA3, NTN1, GRIN3B, STK32C, IGFBP2, STC2, TBR1, POU2F1, PAX6, AXIN2, LEMD3, STK32B, BCL11B, ELMO1, TRAF3, GNAL, SLC30A2, PPM1H, TSPAN33, FBN2, NPR3, CCN1, DIP2B, DEUP1, GALNT13, SYNGR1, JPH3, IMPACT, PYGO1, CALN1, DENND2B, SIM1, ANKRD60, LMX1A, SEMA3C, PRSS23, IRS2, GJB6, PLCB4, CLDN3, NOTUM, NECAB2, GALNT16, NTSR1, MACROD1, CDKL2, CDC42BPA, ANKRD17, KCNK4, PROB1, YIPF4, ARPIN, OCA2, EDN3, MCIDAS, PCOLCE2, ZNF662, ATP10A, SPTLC2, GREB1L, PRDM14, PDGFRA, TBX18, MTSS2, MYBPC3, TACC2, KCNK17, CFAP46, TMEM9B, SLC6A3, FEZF1, STK24, IDUA, CRYBA2, HMCN2, RASL12, SCN4B, VWC2, ADCYAP1, PPP1R42, PCCA, B4GALNT2, CGREF1, SHISA8, RCAN1, TNFRSF1B, EGLN3, MRAS, ZNF667, CDO1, HMX3, RBP7, ADAMTSL5, GAL, TAFA5, GNAI1, DUOX1, PLCL2, HTRA1, MCM5, MAD2L2, LDLR, JPH1, SLIT3, SLMAP, HDAC9, MBNL2, WNT9B, TBX2, HAS3, NDRG2, TLL1, LYNX1, RASGRF2, DPYSL3, KITLG, LPAR3, ANAPC15, NLGN2, SH3BP4, UGGT2, FNDC4, DAB1, NPNT, PRKCZ, RFX6, DSP, P4HA3, PSD3, PACRG, CTNND2, SND1, GATA5, MGAT4D, GNA12, CMC2, GATA6, PLXDC2, IRX5, ITGA5, ROR1, PRDM6, OLIG2, PLA2G7, ERBB4, KCNJ6, ADRA2A, STBD1, DHRS9, FXYD6, ZFR2, KL, ASXL3, NELL1, PCCB, PTGDR, GRB10, LAMA4, PIK3R2, RBM24, ST8SIA2, PTPN13, SRF
Column: 40729_2022_420_MOESM1_ESM.xlsx-Sheet2-list_of_gene_name_abbreviations
Caption: microarray data, the 668 DMGs were identified in total, including 47 hypermethylation genes and 62**1**  Additional file 1. List of gene name abbreviations

Genes (10): PIK3R2, BMP2, PLCB1, PAX6, CXCL12, GATA4, GATA6, APP, WNT3A, LPAR1
Column: 40729_2022_Article_420.nxml--Gene_name
Caption: BMP2; PI3KR2; GATA4; PLCB1; GATA6; CXCL12 in Hypo-HGs were identified as hub genes (Table **5**)  Top 10 genes in network string interactions ranked by degree methodAPPPAX6LPAR1WNT3ABMP2PIK3R2GATA4PLCB1GATA6CXCL12

Paper: PMC9058047
